Gene lists read by software from the paper's tables and supplementary files (Rummagene). Names were converted to human gene symbols, whatever the organism studied; row order is not kept.

Genes (5): PRKG2, NR6A1, HOXC8, LTBP2, DCAF7
Column: animals-14-00594.nxml-Table_2-Genetic_Markers

Paper: PMC10885964
